Paper: PMC12535045
Gene lists read by software from the paper's tables and supplementary files (Rummagene). Names were converted to human gene symbols, whatever the organism studied; row order is not kept.

Column: 12906_2025_Article_5126.nxml-Table_2-Gene
Genes (19): ESR1, JAK2, PTK2, IGF1R, MAPK11, LYN, KDR, EGFR, HSP90AA1, AR, PRKCD, ABL1, NR3C1, JAK1, LCK, SRC, PIK3CA, STAT3, MAPK14

Column: 12906_2025_Article_5126.nxml-Table_3-Receptor
Genes (13): MAPK14, STAT3, LCK, EGFR, JAK1, ABL1, PIK3CA, LYN, SRC, PTK2, JAK2, ESR1, MAPK11

Column: 12906_2025_5126_MOESM1_ESM.docx-1-Symbol
Genes (300): CYP2A6, IDH1, HTR3A, LSS, HRH2, ADRA2C, MAOA, CAMK2D, PLA2G7, BCHE, F2R, ADK, BRD4, CTSC, RET, ADH4, PAOX, BCL2, ADH1A, HTR2B, F10, NOS3, CCR2, CSF1R, ADORA2B, DPP4, ROCK2, EPHX1, CA12, CTSK, CYP27A1, HTR2A, FGFR4, PDE4B, HTR1B, DRD1, GCGR, CYP2C19, KIT, CDK5, CDC25B, ADH1C, PPARG, CHRM3, CNR1, MGLL, PIM2, HSD17B1, TBXAS1, MMP2, NR3C2, NR1H4, AURKB, HTR7, PRKACA, SRC, NPY1R, JAK2, SHBG, CA5B, CCR3, HTR6, NOS1, APP, CCR5, CES1, TRPV4, PLK1, MTNR1B, PDE10A, PDGFRB, DRD5, FGFR1, ADRA1B, GLI1, ADH1B, SSTR2, P2RX7, PGR, CHRM5, MAPK14, MAPK10, ITGAL, PLD2, TMIGD3, PTGIR, SSTR3, BRD2, AOC3, UTS2R, DRD4, CES2, MIF, NR3C1, HTR1D, SLC6A3, FGR, PIK3CD, DRD2, SERPINA6, OPRL1, LIMK1, USP14, NAAA, IMPDH2, MCL1, HSP90AA1, SLC6A2, CCR4, RPS6KB1, SIGMAR1, GRIA2, BRAF, JAK3, MMP1, ESR2, FLT3, ELANE, GPBAR1, FGFR3, PFKFB3, PRKCD, NR1I3, GRM1, ABL1, FLT1, SLC6A4, FABP5, LIMK2, ABCC1, ALOX5, ADRA1D, QPCT, MST1R, ATP12A, CHRM4, FAAH, NLRP3, HRH4, SYK, CSNK1D, MTNR1A, CDC25A, PPARA, H1-0, FFAR1, FABP4, IGF1R, PARP2, CHRNA3, ADRA2A, CYP11B1, GABBR1, CYP17A1, PTGS1, CD38, STK33, CHRNA7, HCRTR2, ALK, CDK2, CTRB1, SHH, MMP9, ACHE, SCN9A, CDC7, TRPM8, NOS2, TRPA1, GLI2, KCNA5, AURKA, CHRM1, PLD1, CTSS, PRKCQ, PTGER2, INSR, PARP1, POLA1, STAT3, FKBP1A, PIM1, PIK3CG, HSD17B3, TNKS2, ADORA2A, NPC1L1, ERBB2, OPRD1, KCNA3, PDE5A, HCRTR1, MAP3K8, TAAR1, CA6, SLC18A3, VCP, PTPN1, GRM5, CTSB, PGGT1B, KDR, EGFR, GRM4, ABCB1, CA9, MAPK9, ADRA1A, ADORA1, MET, CTSF, MMP13, LTA4H, NTRK1, PLK3, UGT2B7, HRH3, PTGES, ALDH2, MAP3K5, MAOB, NAMPT, PTPN2, NR1D1, ZAP70, NR1H3, LYN, RAPGEF4, TNKS, PIK3CA, DRD3, CHRNA4, MAPK11, TERT, SLC6A15, MDM2, HTR4, CA2, PLAU, HTR1F, SRD5A1, PTGS2, CDK1, CTSV, CYP11B2, OPRK1, GPR39, ABCG2, CA1, ADORA3, KCNH2, HTR5A, ALOX5AP, NQO2, SLC6A9, SCD, TRPV1, TSPO, ESR1, PTK2, LCK, G6PD, HTR2C, GSK3B, HSD11B1, ECE1, JAK1, CA13, GABRA5, FABP1, AKR1C3, RORC, MPI, CHEK1, PPARD, AR, EPHX2, NPY5R, ADRA2B, CNR2, HRH1, TOP2A, HTR1A, MAPK8, BMX, CHRM2, PRCP, CA4, SCARB1, SRD5A2, FABP3, OPRM1, CYP19A1, P2RY1, PRKCA, HLCS, CRHR1, GRK2
